Paper: PMC3281560 (part 2 of 2)
Source: Rummagene, which extracts columns of genes from supplementary tables. Genes are given as human symbols even where the study used another organism, and not in the table's order.

Column: NIHMS339341-supplement-4.xls-bortezomib_upreg-Unnamed_6
Genes (264): KLHDC7B, GJB4, GLRX, ZBED2, CYBRD1, TBCEL, BCAR3, DUSP6, RBCK1, FEZ2, JUN, E2F5, TP53I3, CDK19, PCK2, IFRD1, CLIP4, H2BC5, CNTN1, DMGDH, TBC1D8B, ADD3, PRF1, CYP2R1, PDCD4, TP53INP1, FOS, LURAP1L, TMEM200A, SHC2, SPATC1L, PADI3, FCHO2, ARFGAP3, MGLL, C1orf116, GALNT5, SAMD3, TRIQK, SLC7A11, HSPA13, SYT1, BCAS3, NEBL, TRPC1, CD55, SH3BGRL, DNAJB9, SOS2, TGFA, CCDC68, KDM7A, SKAP1, HLA-DRB1, SESN2, YPEL5, NT5E, TUBE1, CLGN, TMEM182, CCDC91, TCP11L2, BEX4, RBL2, RNF125, ABCC3, PKIB, ZNF83, MERTK, STN1, B4GALT6, DEPTOR, CPQ, TMEM106B, MALT1, NR4A2, P4HA1, ZMAT3, BEX2, TTC13, FGFR1OP2, KDM5B, CD109, KLK7, ATOSA, KLRK1, FOSB, TMEM67, FBXO25, FAM241A, TSNAX, TCAIM, H1-2, HLA-DRA, CXCL8, IL20RB, DYNC2LI1, SGMS2, ASPH, SCOC, ADPRM, THSD4, CSGALNACT2, TNFRSF6B, AMN1, CCDC92, ICA1, LAT2, KLHL24, RAD17, VSNL1, CHAC1, CYP2U1, TRAPPC6B, CREBRF, REEP3, NRP1, CEP290, CLTRN, MBLAC2, ZBED6, DEPDC4, CCDC146, FGF9, ACTA2, KLF9, NUP62CL, GCNT3, LAMC2, SLFN5, MOSMO, SLC22A15, PLAU, CPE, PMAIP1, ARRDC4, ACSS2, CPNE8, CLVS1, PLEKHB1, SYNPO, CCDC186, ASNS, TNFRSF10C, CFAP92, FAM221A, NIBAN1, KLRC2, SERPINE1, SERPINB8, ZNF268, TMEM117, C2, SMARCA1, CTBS, RESF1, HINT3, TRIM23, UBE2W, LCN2, BMERB1, ETV1, RNF182, SPX, INSIG2, MICAL2, CCPG1, IQCH, PDK1, LAMP3, HYAL1, SMIM14, FHL2, SH3KBP1, FHIT, ABCA3, PDE2A, KLRC4, PAQR5, BTG1, CASD1, PCMTD1, DNAI3, EDEM3, PABIR3, SELENOP, KLK6, AHNAK2, DMAC2L, LYSMD2, MXD1, SH3D19, BEST1, MYH15, EHBP1, PRNP, RIOK3, PTPDC1, ANTXR2, ERO1B, PRRG1, CCN2, RUNX1, CDKL3, KRCC1, GFPT1, MOSPD2, SERPINA5, KLK10, RBM41, IMMP2L, CLIC4, H2AC6, SLCO1B3, TBC1D19, UGGT2, BBS10, CTHRC1, PROS1, RB1CC1, PCMTD2, LRMDA, LEMD1, SLC35A1, FUT8, H2BC12, RRM2B, TMEM87B, PAQR8, SGTB, LGALS2, CD22, CCDC112, DUSP1, LOXL4, ARAP2, C9orf85, ITGB1, FGF19, COL4A5, MIA2, CD58, SGMS1, ITGB4, ZC2HC1A, ANKRA2, FAS, LMBRD1, CD47, TMEM41B, MAML3, ADSS1, NR1D2, FHL1, NCOA7, BNIP3L, ZFAND1, FAM110C, STAU2, BKGD, TSPAN1, ETFRF1, GPM6A, SLC1A4

Column: NIHMS339341-supplement-4.xls-bortezomib_upreg-Unnamed_9
Genes (228): RAD17, FHL2, DEPDC4, TTC13, ITGB4, BANK1, TMEM67, FYN, REEP3, ZNF226, CALCRL, ACADM, STAU2, ANXA10, TGFA, PMAIP1, WNT16, C2orf78, ZMAT3, ATF3, ADPRM, COL17A1, PLEKHB1, DUSP6, GLRX, NLRP4, ZFAND1, MBLAC2, IL31RA, ASNS, PLAC1, PCMTD1, KLRC3, SH3BGRL, LYSMD2, PCK2, LYRM1, SKAP1, KIAA0040, H2AC6, PRF1, ITGA2, CTHRC1, SESN2, TUBE1, UGGT2, PBX1, IFRD1, TMEM132B, PREPL, SERPINA5, AZGP1, PRNP, ZC2HC1A, KLK6, IL20RB, FUT8, ADD3, LY6D, TSPAN1, ASPH, NECTIN4, KLRC2, CR2, TFPI, SGMS2, CD22, FXYD3, NT5E, SATB1, BTF3L4, THSD4, SLC10A5, KDM5B, FAS, SAMD3, TCN2, CD55, TMEM87B, BMERB1, GFPT1, TP53INP1, HLA-DRA, BEX2, HLA-DPA1, TRIQK, KRCC1, H2BC5, RB1CC1, TMEM106B, PDK1, PLAU, CAMK2D, FGF19, FCHO2, MIMS2, CFAP92, PIGP, LZTFL1, NRP1, CD109, TBC1D19, BBS10, STN1, SMIM14, FHIT, RRM2B, GRB10, PABIR3, SGTB, P4HA1, AKR1C3, RETREG1, SERPINB8, SGPP2, FAM221A, ESRP1, AMN1, CLIP4, PTPDC1, NUP62CL, TMEM200A, SPX, MIA2, SCG2, ABCA3, CLGN, ETV1, SCOC, IKBIP, NEBL, YPEL5, MYH15, DYNC2LI1, KLF9, WDR72, FAAH2, MZT1, CPQ, ACTA2, RESF1, COL4A5, CCDC91, NIPAL2, FBXO25, EBI3, NT5C3A, CDK19, ATOSA, SLC7A11, LRMDA, NIBAN1, SLC1A4, INPP5D, C11orf65, TMEM41B, KIZ, ACSM3, BEST1, ARRDC4, KLK7, C1orf54, SMARCA1, TCP11L2, CTBS, CLIC4, UBE2W, DDIT3, PKIB, BTG1, HMGN5, PCMTD2, PABIR2, SELENOP, CPA4, GJB4, KLK5, KLK10, MXD1, CHRNA9, ETFRF1, SYT1, DPYD, MOSMO, TRAPPC6B, SYNPO, FERMT1, TSC22D3, BEX4, FAM241A, KDM7A, MAP1LC3B, PCDH7, LAMP3, TEX36, BRWD1, SPTSSB, SLC44A5, SMIM19, DEPTOR, COL4A6, ZDHHC21, SUGCT, TP53I3, LAMC2, MAT1A, CCDC68, HYAL1, CHAC1, PADI3, CNTN1, LURAP1L, NRSN2, LEMD1, EHBP1, E2F5, SLFN5, KLHDC7B, HLA-DRB1, GPM6A, ZNF268, LMBRD1, SPATC1L, HSPA13, RIOK3, CYP4V2, PDCD4, DMGDH

Column: NIHMS339341-supplement-4.xls-bortezomib_upreg-Unnamed_12
Genes (359): CD46, PKIB, DEPTOR, MYH15, WWOX, PTGS2, LIPH, SLC2A13, IFRD1, FOS, ADD3, CTBS, TANK, FAM221A, CCDC92, ACSS2, C1RL, KDM7A, PRKACB, CAMK2D, IMMP2L, KLF6, KIAA0040, SPOCK3, KIZ, CREBL2, CD47, KLRC3, EHBP1, ABCA1, GPM6A, HMSD, ORAI3, FHL1, ANKRD22, B4GALT6, LYRM1, GSDME, GGACT, THSD4, TMEM87B, SLC30A1, LZTFL1, TNFSF18, VAMP4, SLC2A12, GLDN, KLRK1, WFDC2, HLA-DPA1, WDR72, TRPC1, YPEL2, SERPINA5, IL13RA1, KLRC4, CEMIP, DUSP1, CAPRIN2, NR4A2, CEP112, CD58, LRRC39, ENPP5, TMEM182, FGFR1OP2, RCAN2, TTC3, GDPD1, IDUA, LGALS2, MAML3, ALDH5A1, C9orf85, KLRC2, LMBRD1, ABCA3, ENPP4, FOLR1, SLFN5, PDCL2, ICA1, NBEA, ETV1, TTLL7, SH3YL1, SPIN3, SPTSSB, ZNF558, CLVS1, NFKBIZ, RASSF8, TSC22D3, PCMTD2, ABCC3, TSPAN31, FAAH2, PGAM2, FCHO2, ELOVL7, ELMOD2, CHAC1, RETREG1, MYLIP, ACSL5, ZDHHC21, SGK2, CAB39L, PLA2G7, UGGT2, WWC3, TSPAN7, GCNT3, CCN1, SERPING1, NEBL, LHB, PLEKHB1, ACSM3, DDIT4L, HLA-DRB1, PPP1R21, TLE6, RET, RNF128, DEPP1, DPYD, BFSP1, MIER1, ZNF181, SELENOP, PDLIM5, CYP4V2, ARAP2, BKGD, FAM241A, PDCD4, CCDC146, DGAT2, LYSMD2, GPR137C, CREBRF, TARBP1, MAT1A, ASPH, BST2, DUSP6, DRD1, ETFRF1, TRIQK, ZNF658, KCNQ1, TBC1D19, BTC, ZNF83, SH3D19, TP53INP1, CPE, CNTNAP3, THBS3, FHIT, JUN, XK, IFIT2, CYBRD1, TBC1D8, STYK1, P4HA1, VSNL1, MOXD1, LEMD1, DNER, LAMC2, STN1, MROH7, BORCS7, E2F5, SCP2, CYP2U1, CHSY3, SULT1C2, SMPDL3A, ARSD, EGR2, GPR137B, PRICKLE4, TMEM266, LTK, HGSNAT, KLF12, PROS1, DNAAF11, PIK3IP1, OTUD1, ZNF226, CNTN1, TCP11L2, TUSC3, ZBTB1, SYNPO, SCG2, UBE2W, ODAD2, GSN, FOSB, EBF4, IRF9, MSMO1, LGR4, DYNC2LI1, PMAIP1, NAALADL2, ERO1B, ZFP2, SOWAHB, TMEM41B, ABCA5, OVGP1, FAM169A, CLIP4, ZNF268, NIBAN1, RUNX1, USP46, OLFM2, PARP9, PARP8, CCDC112, CCDC68, ZIC5, SYNE2, SENP7, ARL15, SH3BGRL, MKX, REEP3, JCAD, SLC41A2, ZDBF2, C1orf226, PNRC1, TNIK, TMEM106B, FBXL17, SATB1, MAP3K5, ZC2HC1A, POGLUT1, MXI1, LURAP1L, L3MBTL3, KLF11, NFIB, FGF9, DSC3, ITGA2, HLA-DMB, CTHRC1, ZNF302, ST6GALNAC3, TMEM170B, RABGAP1L, FAM13B, ZNF711, TFPI, LIPG, SLC9A2, BANK1, RGS6, SCOC, SLC44A3, HMGN5, PCMTD1, KLRC1, STAU2, KLHL24, RESF1, PLOD2, TTC13, CPQ, BIRC3, SMIM14, PAQR8, UBL3, LRMDA, PLCB1, ZBED6, GPR15, C9orf72, SYT1, SERPINE1, KLK7, ZNF280D, ADSS1, TRIM2, KLF9, MBLAC2, ZMYND11, ERV3-1, PCDH7, TC2N, SHC2, NUP62CL, ITGAX, PADI3, TMEM132B, TSPAN1, CCDC91, AMY2B, AP1S2, TMC4, EGR3, SERPINA3, RBM41, JAG1, IGIP, SSBP2, ARRDC4, ADPRM, STYX, HLA-DRA, BCL6, PDK1, SNTB1, TCAIM, SERPINB8, EXD3, ATF3, CASD1, ATOSA, DTX3L, CD109, ZNF17, ANKRD12, CTSO, YPEL5, CD44, TMEM178A, MOSMO, SLC1A1, ARHGEF6, ITGA10, RRAGB, DMAC2L, CXCL8, AHNAK2, GARNL3, NT5C3A, SCML1, KRCC1, ZNF432, ITGBL1, PAQR5, BNIP3L, SNX16, NR4A1, PCDHAC1, MIMS2, TMEM67

Column: NIHMS339341-supplement-2.xls-BI2636_upreg-Supplementary_Data_1_Upregulated_Genes_in_BI_2536-resistant_Clones_values_are_log2_ratios_between_clone_RPKM_and_HCT-116_RPKM
Caption: PLK1 gene, suggesting a different resistance mechanism. An unbiased survey of all transcript levels (**Supplementary Data 1**)
Genes (121): CXCL8, OASL, TRIML2, TCF21, TP53INP1, H2AC6, SATB1, KRT13, H3C13, HLA-DRB1, NEBL, NECTIN4, ABCA1, ZFYVE28, H3C6, KRTAP2-1, SPARC, EBI3, SLC44A5, AOAH, KRT38, GLRX, PRKAA2, DNAI3, RABGAP1L, TSPAN7, CAPS, ABCC3, CSAG1, JUN, ATXN7L1, KLK10, KLK5, LOXL4, SERPINE1, PRSS33, OLFM1, CLIC3, SPX, ACTA2, BDNF, ABCB1, DKK4, CCN2, RAB3B, H1-2, S100A5, CHI3L1, CREB3L3, H2AC18, BMP4, KRT37, KLK7, CD58, XRCC4, TEX9, IFIT1, TSPAN1, DCLK1, TP53I3, TNFRSF10C, IFI6, SEMA3B, CPA4, H2AC7, AKR1C3, SCG2, NRP1, PLPP3, BTG2, SH3BGRL, TRIM22, SLCO3A1, INPP4B, RIGI, IFI27, DRD1, H2BC12, LMBRD1, ATOSA, APOBEC3G, MAP6, H2BC21, S100A3, SPTSSB, SLC1A3, ZNF226, PLEKHB1, ANKRD1, SULF2, INPP1, IFIT2, IGFBP3, KLK6, MYBPH, VIM, CD22, PLK2, RNF182, PDGFC, RUNX2, SLC16A6, ETV1, RHOU, APOBEC3H, PTCHD4, MSX2, AQP3, F8, IKBIP, SAMD4A, ABCB4, LEMD1, DNER, CIBAR2, KRTAP3-1, BATF2, SESN1, H2BC5, SUSD2, CCDC9B

Column: NIHMS339341-supplement-2.xls-BI2636_upreg-Unnamed_3
Caption: PLK1 gene, suggesting a different resistance mechanism. An unbiased survey of all transcript levels (**Supplementary Data 1**)
Genes (124): IL1RN, CCDC102B, FEZ1, CXCL2, CYP4F2, HYAL1, MYBPH, CYP4F12, HLA-DRB5, FHIT, ATP10D, SELENOP, BHLHE41, VAMP5, OASL, ARHGDIB, KRT35, CDKN1A, CCN2, LIPG, LMCD1, SYNPO, SERPING1, TP53INP1, DYNLT4, RRAD, KRTAP2-1, SLC1A3, GRHL3, ABCB1, OGDHL, ATF3, H2BC21, AQP3, DEPP1, IRF9, SRPX2, PRF1, BATF2, LEMD1, IGFL2, GALNT9, RAET1L, CREB3L1, CEMIP, TNFRSF6B, CXCL1, TNNC1, H1-2, GALNT5, JUN, F10, SATB1, PDE2A, ALDOC, VSIR, SHC2, LHB, HLA-DRB1, WFDC2, SUSD2, H2AC6, HLA-DPA1, SLPI, FAM25G, BTBD19, TCF21, CXCL8, H2BC12, MACC1, CLIC3, C1orf116, TP53I3, CPA4, MYL2, WNT11, CD79B, HLA-DRA, S100A5, MAP6, HPD, NEBL, IFI27, PLK2, ENTREP1, SAMD9, MGLL, SULF2, APOBEC3H, SERPINE1, TSPAN7, OLFM1, SCML1, ACTA2, HSPG2, IFI6, ITGAX, SEMA3B, SAMD4A, SPRR2D, SPTSSB, IFIT1, DCLK1, CYTH4, ARRDC4, NRG1, ALOX5, KRT81, SERPINA5, PRKAA2, TRIM22, ABCB4, H2BC5, IFIT2, SELENBP1, TNFRSF10C, AFAP1L2, DES, AHNAK2, GPR87, LOXL4, TACSTD2, LAMB3, TSPAN1

Column: NIHMS339341-supplement-2.xls-BI2636_upreg-Unnamed_6
Caption: PLK1 gene, suggesting a different resistance mechanism. An unbiased survey of all transcript levels (**Supplementary Data 1**)
Genes (250): BTBD19, MYL2, ANO1, ABCA1, TP53INP1, MUC2, TNNI2, SCG2, LGALS7B, PLAAT4, KRT80, TACSTD2, IFI44, ZFYVE28, CSAG1, HPD, TMEM171, AHNAK2, SHC2, HLA-DRB1, SUSD2, KRTAP2-1, VAMP5, NECTIN4, TSPAN1, DNAJB2, BLCAP, WNT9A, S100A3, BDNF, KLK6, SRPX2, WFDC3, INPP1, GRIN2C, DKK4, C1orf116, COL17A1, GALNT5, ARRDC4, KLK8, CEACAM1, KRTAP2-4, AQP3, PRICKLE4, KRT35, KRT38, MIA, SERPINE2, KRT31, LAMC2, TNNC2, TBC1D2, CXCL8, MSLN, IFIT3, LY6D, ASTN2, MAX, MYL5, KRT20, CAPS, SERPINA1, SLC2A3, OAS1, IGFBP6, TIGAR, STAP2, H2BC11, SYT8, ACTA2, PRSS22, ZNF79, TCN2, IDUA, GPRC5D, SLC2A1, HBEGF, SEMA3B, COL13A1, CYSRT1, OPTN, MXD1, IFI27, SH3TC2, CRACR2B, BMP4, YPEL5, KRT5, HSPG2, H2BC21, KRT7, RRAD, HES2, CLIC3, H3C4, ABCB1, F3, GJB4, WNT7A, FAS, RBKS, H2BC15, KRTAP4-9, KLK7, KLK10, PYDC1, PLXNB3, H3C10, RUNX2, PRSS33, LAPTM5, SERPINE1, MYBPH, BTG2, LGALS7, H1-2, MAOB, SGK1, UCN2, IFI6, RAET1L, ANKRD42, SLC12A4, MAP6, OASL, SUSD6, SULF2, EBI3, CFB, FAM25A, DES, CYFIP2, DGKA, ATXN7L1, ABCC3, KRT17, H3C6, LAMB3, SERPINF1, SLFN5, FOXQ1, CD22, IFIT2, KRT81, CCN2, PLEKHB1, TRIM22, TNFRSF10C, H2BC18, SERINC2, S100A5, DNAAF19, EFNB1, FOSL2, H2AC6, TP53I3, S100A1, ABO, CDA, KRT14, TGM2, KRTAP3-1, L1CAM, DUSP10, ITGB8, PGAM2, ATF3, TNFSF13, CDKN2B, WFDC2, H2BC14, KRT15, TCF21, TSPAN10, PRKAA2, HRNR, KRT37, SAMD4A, CCDC9B, TNIK, GAST, CD82, IRF9, PLK2, SYNPO, KLK5, H2BC12, DHRS2, H2AC19, KRT16, RNF182, ADSS1, PTCHD4, DNER, NEBL, LAMA3, ALS2CL, FHL2, GRIK5, GPR135, FAM25G, PRF1, KRT6A, CDKN1A, ARL4D, JUN, GJB3, H2BC5, SPARC, INKA2, KRT13, DRAXIN, KRTAP5-1, MDGA1, CD7, TINAGL1, IGFBP3, PLCXD2, PXDN, ITGB4, FAM25C, ZMAT3, ASS1, IGF2, SERPINB8, DYNLT4, H2AC7, HOXB2, PQBP1, LTBP2, RIGI, PDE2A, IFIT1, FHIT, EVA1A, TNNC1, GAB2, ZNF469, VMAC, SATB1, H2AC18, CLCF1, H3C13, LCN2, CPA4, LOXL4, BAMBI, NRP1, LRG1

Column: NIHMS339341-supplement-2.xls-BI2636_upreg-Unnamed_9
Caption: PLK1 gene, suggesting a different resistance mechanism. An unbiased survey of all transcript levels (**Supplementary Data 1**)
Genes (127): SPX, PDCD4, JUN, SPTSSB, TSPAN1, TNIK, TP53I3, ABCC3, SLFN5, TMC4, BATF2, ETV1, GJB4, ISG20, LRMDA, JCAD, FOS, CYP4F2, BIRC3, KLRK1, CCN1, TBC1D19, SYT1, PADI3, FXYD3, SLC7A11, KLRC3, BTC, TSPAN7, DUSP6, CLCF1, PRF1, CHAC1, SEMA3B, MAT1A, HLA-DRA, EGR3, CCN2, CXCL8, FHIT, WWC3, RGS6, LRG1, SERPINA3, DRC12, PLEKHB1, CSTA, KLK7, FOSB, PRICKLE4, LIPG, CD24, LCN15, SAT1, IDUA, ARRDC4, SERPINB8, LCN2, GSN, SERPINA5, HLA-DRB1, LEMD1, IFI6, SESN2, BEST1, BTBD19, KLRC4, KLK6, H2BC5, TCP11L2, SHC2, SELENOP, IL20RB, KLK5, LHB, THSD4, FCGRT, LGALS2, PSORS1C1, KIAA0040, FOXJ1, ITGA2, F10, DEPP1, MAN1A1, KLRC2, PGAM2, MMP7, VSNL1, SLC10A5, NR4A2, IFRD1, EGR2, FYN, SMIM14, SERPING1, GAST, KLK10, HLA-DPA1, CLIC3, IFI27, ABCA3, CTHRC1, ADSS1, C1orf226, TNNC1, C1RL, SYNPO, TACSTD2, CASP4, QRFP, LONRF2, BEX4, ASNS, AQP3, TP53INP1, HKDC1, LIPH, RCAN2, LAMC2, AHNAK2, GPM6A, SERPINE1, GPR87, DIRAS3, TRAPPC6A, LY6D

Column: NIHMS339341-supplement-2.xls-BI2636_upreg-Unnamed_12
Caption: PLK1 gene, suggesting a different resistance mechanism. An unbiased survey of all transcript levels (**Supplementary Data 1**)
Genes (23): TEX35, ADGRF1, KLK10, OR51I1, LIPG, ZBTB20, CPA4, GDA, LCN2, NAV3, F3, OR51I2, VSNL1, TAS2R3, FGFBP1, RPE65, OR51M1, CASP4, CR2, C1orf116, OR51B6, EID3, OR51Q1

Column: NIHMS339341-supplement-2.xls-BI2636_upreg-Unnamed_15
Caption: PLK1 gene, suggesting a different resistance mechanism. An unbiased survey of all transcript levels (**Supplementary Data 1**)
Genes (67): LHB, NRP1, CD33, SH2D6, PARP10, KLK7, APOBEC3H, ADSS1, JUN, H3C6, GJB5, SPTSSB, ARSG, MT1A, ABCA3, KLK5, PRICKLE4, TM7SF2, TP53I3, H3C13, SYNPO, NR4A2, PKIB, MXRA8, SERPINE1, MDGA1, CPA4, MAOB, BMERB1, KRT23, HLA-DPA1, KIAA0040, BTBD19, IDUA, ZFYVE28, IRAK2, ENC1, SEMA3B, REEP2, NOXO1, KLK6, ZNF804A, DIRAS3, RUNX1, H4C14, KISS1, MYL5, ZNF219, TMEM200A, WFDC2, PLEKHB1, CIMAP1B, SLC1A1, RAB3B, AHNAK2, CRACR2B, KLK10, H2BC5, TSPAN1, CLCF1, FHL2, CORO2B, DNER, H2AC6, CAMK2D, H1-2, ABCC3

Column: NIHMS339341-supplement-3.xls-BI2536_downreg-Supplementary_Data_2_Downregulated_Genes_in_BI_2536-resistant_Clones_values_are_log2_ratios_between_clone_RPKM_and_HCT-116_RPKM
Caption: BI **2**
Genes (88): EIF1AY, ECSIT, RAB11FIP4, CD164L2, FABP6, RPS4Y1, KRTCAP3, FBF1, ZNF827, PASK, MDFIC, C10orf95, BHLHA15, FLNC, GRB14, WDR90, CILP2, NRTN, LRRC26, MAL2, FGF22, CLEC11A, ANXA10, MARVELD3, ULK2, PTGFRN, IAH1, THEM6, PCSK9, ANKRD9, CD37, MRPL55, ATP2C2, KDM5D, IGSF9, WNK2, BICDL2, ZFTRAF1, BSPRY, SLX1B, TEX19, GRHL2, PPP2R3B, LTB4R2, OVOL1, IGFLR1, CRYBG2, NPB, C1orf210, TNFRSF13C, FZD2, TBC1D16, HK2, RAB26, IGSF9B, NOXO1, ST14, ADGRF1, RPS4Y2, NPNT, POU2F1, SLC35F3, SPTBN2, PPARG, CRB3, IL32, TMEM187, GALNT3, CBX2, HES4, HRK, ZBED2, SNORC, TMED8, LRRC45, IMPA2, HAS3, LMAN1, EPPK1, PKIB, DDX3Y, HOXA4, EPN3, AP1M2, UPP1, KSR2, ICAM5, DNMT3B

Column: NIHMS339341-supplement-3.xls-BI2536_downreg-Unnamed_3
Caption: BI **2**
Genes (39): IL32, DDX3Y, PPP2R3B, RPS4Y2, NUDT16, IGFLR1, C19orf73, TNFRSF13C, CARD8, HAS3, HRK, LRRC26, WNT16, CHPT1, ANXA10, NOXO1, H4C1, LMAN1, DHRS3, IAH1, WWOX, LRIG1, CCDC28B, CITED1, NUDT1, EFNA4, HSPH1, RPS4Y1, OVOL2, FLNC, PGLYRP1, EIF1AY, C21orf58, PRR22, SNORC, NPB, ZBED2, ADGRF1, HOXA4

Column: NIHMS339341-supplement-3.xls-BI2536_downreg-Unnamed_6
Caption: BI **2**
Genes (136): C15orf40, MXD3, UCN, RFX2, MGST1, FABP6, RDM1, FAM107B, FKBP5, ART5, HPCAL4, DPYSL3, RAB11FIP4, IGFLR1, LIN9, ENHO, GRHL2, HYKK, IGSF9, BARD1, BLM, GABRD, B3GNT4, SLC16A7, RTTN, DDX3Y, WNT16, CSKMT, PPP2R3B, PMCH, AMH, SLC16A14, CNFN, TMEM145, C17orf58, IL32, FOS, ASNS, SLC44A2, PRKAR2B, SESTD1, ADGRF1, MANEA, NUDT8, ACSM3, NICOL1, NRTN, TTC39A, BOLA1, SLC39A10, MRPL55, ANAPC11, CENPM, RFC5, TMEM37, E2F8, ESCO2, ASPM, RAB26, TMEM107, HNF1B, RPUSD3, GABRQ, PKIB, TMSB15A, KLF15, LONRF1, REEP1, ASIC1, RASGRP2, LYPD5, FZD2, ZNF367, SAMD13, MSH5, INSIG1, RGS2, IAH1, TMEM52, IMPA2, DRICH1, CD164L2, ACAA2, KNTC1, KNL1, CHPT1, LRRCC1, C1orf21, RMI2, CCDC3, TNFRSF13C, ZDHHC2, KRTCAP3, TRIB3, EIF1AY, CDCA7, HIPK4, RPS4Y1, PEG10, ANXA10, SNORC, PTH2, NMNAT3, RPS4Y2, LRIG1, KYAT1, C6orf141, ANK3, FGF22, DHRS13, ADM5, HCST, TLCD4, FBXO36, SLC37A4, LMAN1, RGS17, GALNT3, MUTYH, CNOT6L, KDM5D, MND1, LYPD6B, PPA2, MUSTN1, CDC25C, MPP7, DBP, C18orf54, GNAZ, DSN1, CENPQ, LRRC26, PPARG, ZNF704, NXT2

Column: NIHMS339341-supplement-3.xls-BI2536_downreg-Unnamed_9
Caption: BI **2**
Genes (40): SGO1, HAUS7, C2CD4C, CALD1, RTN4RL1, CHPT1, WNK2, RPS4Y1, CEMP1, KCTD12, SLC10A7, CCDC69, RPS4Y2, HSPA2, TIMM17B, TM9SF3, GXYLT2, DOHH, FAM50B, CD320, DACT1, CBX2, NETO2, ANXA10, RDM1, WDR62, ZNF488, TMEM201, LRRC26, HECTD3, IL32, DIAPH2, SNORC, SLC71A1, EIF1AY, DLK2, DDX3Y, NUDT1, ECSIT, FGF22

Column: NIHMS339341-supplement-3.xls-BI2536_downreg-Unnamed_12
Caption: BI **2**
Genes (229): C1QL1, CGB7, AJM1, SIGIRR, CSPG4, CIMAP1B, HES4, SSTR5, AGAP2, EPHB6, MXRA8, TNFRSF18, SRCIN1, NEURL1B, NOTUM, NYAP1, SPINK2, APPL1, LAG3, MEGF8, MGAT5B, PCSK4, KCNMB4, TEDC1, ALDH16A1, H4C16, NOXO1, KCTD12, TMEM132A, SEPTIN5, PBX1, FZD1, CORO6, PGGHG, IRF7, SYNGR3, OGDHL, ITGA7, CMTM1, AMH, CNFN, ZNF414, SYTL1, KANK3, ABTB1, ANKRD9, CLEC11A, ICAM5, CD82, ARHGAP33, IL32, TCEA2, HBA2, SOX18, DMPK, VIM, MIB2, LRRC56, TACSTD2, SPSB2, UCP2, DLK2, ATP2A3, H4C1, RAB24, SPEF1, NR2F1, SIAE, TESC, MT1F, HDAC10, SCNN1D, TNFSF18, CD33, CHRD, NOXA1, EIF1AY, FABP6, HAGHL, TMEM160, MXD3, ADCK5, YBX2, SNORC, FAM171A2, EFNA2, EME2, LMNTD2, MST1, KCNG1, REEP2, PIDD1, SLC45A1, SLC38A3, MPND, PRR22, DDX3Y, ACADS, MUSTN1, CHAD, NGFR, LIN7A, CLDN3, PCOLCE, NOVA2, ANXA10, SCAND1, CITED4, GABRD, OPLAH, TMEM255B, KCNH3, CBARP, KNOP1, TYMP, TIMM17B, FBXL8, PIP5KL1, CCDC24, TPGS1, LTBP4, SAP25, SLC43A1, TMEM59L, CHD5, PTPRCAP, BAIAP3, ENO3, MRC2, NUDT18, TMEM121, COL9A3, RHBDL1, SOCS1, GNG13, GCHFR, C2CD4C, KIF12, DENND6B, TNFRSF25, DNASE1L2, PRF1, NPB, PRODH, RPS4Y2, ISG20, ADGRA2, MEIS3, CYTH4, PTH2, PODXL2, GPR162, ASPNAT, TMEM86B, BRICD5, EPPK1, YJEFN3, CYS1, CA2, TAGLN, AGRN, MCAM, FXYD1, CCDC78, HELZ2, ADAMTS14, RAB26, HID1, KDM5D, SCN1B, ADAMTS7, D2HGDH, CPVL, TNFRSF13C, TMEM134, ANTKMT, EBF4, SUSD2, VWA5B2, KISS1R, ADAMTS2, SLC2A3, PARD6A, CAMSAP3, RNF215, GLI4, CTXN1, SEMA3A, PALM3, H2AC4, KIFC2, DUSP9, LRRC26, BCKDHA, KLHL17, ICAM1, TMEM145, GAA, TIGD3, RPS4Y1, CCDC28B, HEXD, SEZ6L2, WNT6, H4C2, PPP2R3B, KAZALD1, METRN, NOTCH3, BBC3, COL18A1, CPLX1, RHPN1, SLC27A3, ADGRB2, MAFA, NICOL1, HOXC13, LRRC45, VGF, PRR7, CCDC74B, USH1G, RASGRP2, ZNF446, CRIP2, CROCC, JUNB, NECTIN3

Column: NIHMS339341-supplement-3.xls-BI2536_downreg-Unnamed_15
Caption: BI **2**
Genes (70): RGS2, GPR39, BEX3, DDX3Y, HBA2, FABP6, EHF, ARHGDIB, CEMIP2, SMAD7, CALB2, SLC23A2, MKX, FAM107B, SMAD6, PXDN, ETS1, MAL2, CSTA, KRT7, MBD4, HNF4A, TAF1B, SEC31A, SLC1A3, MNS1, BMP4, SOX4, EMP1, TIMP3, VSNL1, CYB5R2, RNF43, HOXA3, HNF1B, GRHL2, TMEM139, DHRS2, H2AC12, BDNF, TACSTD2, PLPP3, EPN3, GALNT3, ADAMTS2, WNT6, ODAD2, ADGRF1, HOXA4, PODXL2, MMP7, ATP2C2, KDM5D, TNNC1, BAMBI, SYNE3, RPS4Y1, MYL2, ZNF608, ARL4C, ZNF704, ID2, AFAP1, CCL26, SGO1, EIF1AY, RPS4Y2, OVOL1, ASAP2, RBPMS
